Paper: PMC5519191
Source: Rummagene, which extracts columns of genes from supplementary tables. Genes are given as human symbols even where the study used another organism, and not in the table's order.

Column: ppat.1006460.s013.xls-Sheet0-Unnamed_3
Caption: gene network (66 genes), also identified by IPA among the genes down-regulated by digoxin (**S6 File**)  Up-regulated genes part of the hereditary and developmental disorder networks.These genes were up regulated > 4 fold by digoxin according to the RNAseq and formed a separate IPA network.(XLS)  Click here for additional data file
Genes (41): EFEMP2, CRTAP, EDARADD, EFEMP1, ETHE1, HNRNPA1, GPI, TSHR, CDHR1, DHCR7, PHYH, MOCS1, SMS, SLC25A1, IMPDH2, PGK1, ACSF3, C9, CHST14, B9D1, G6PC3, SARDH, FXYD2, UNC13D, CST3, FLI1, POLG, ARSA, NDRG1, BCKDK, ADGRG1, GAA, ACY1, CTSF, MUTYH, RGS10, GBE1, IDH2, ENO3, GALK1, PTDSS1
